Gene lists read by software from the paper's tables and supplementary files (Rummagene). Names were converted to human gene symbols, whatever the organism studied; row order is not kept.

Genes (688): SLC26A11 JKAMP HP1BP3 GLT8D1 MGAT1 IDH3G LONRF3 ORC3 HIRA KIAA0232 MIDN HARBI1 NCBP2 IL22 GZMB NAAA G3BP2 KRT1 MYOM2 L3MBTL3 ITM2C GSPT2 ITGA5 RAB9A HCAR2 JAGN1 MX1 MAP1S GPN2 LASP1 JMJD1C KXD1 KCNQ5 ITGAV JMJD4 IGF2BP3 EXOC2 HAUS1 NR4A1 IMMT IGF1R LYPLA1 INF2 GSE1 KCTD7 JUNB GRK6 JMY MESD KLHL25 KLHL3 TOLLIP TBC1D4 KCTD6 KIZ KIF1C SYN1 PCCB HIBCH HLA-G LRRC75A MIB2 GLCCI1 ITPKB FASLG FUCA1 SMC1B HINFP HLA-DMB FUT8 FIP1L1 HMGN2 MYO10 RIOK3 GMDS NDUFC1 IL16 FRA10AC1 IL18R1 HEATR5B IL12A LRP12 IFITM2 HSP90AA1 IL4R GLMN HID1 INTS7 ITGA3 ZFP41 LUC7L3 KEAP1 GNL2 GBP4 MPV17 IRF7 GNAI1 MBIP HK2 GRB10 KAT6A MDN1 GYS1 MED21 IGBP1 INPP5A HNRNPLL KLRC3 KTN1 IER2 HES6 LMBR1L OSMR IFT52 LCP2 SLC27A2 PCLAF HDLBP HVCN1 KLHL32 ITGAL FAM222A GZMA HIVEP3 IFNAR2 IFIT5 GLYR1 KDM5A EIF4G2 GPR146 MED10 INPP5K GLE1 HEXIM2 LRRC59 GSR MRPL55 GTF2I GALNT6 NFE2L2 HDHD3 HOPX MTRF1L HLA-DMA LMO4 OBSCN HERC5 IREB2 HPF1 LAT MORC3 GDAP2 CRBN HDAC6 IL6ST MCL1 ITM2B MSTO1 NT5DC3 LXN IRF2BP2 ISYNA1 HK3 STAG3 GMPPB KHNYN MOCS3 GPC1 LAT2 PEX5L PLIN3 EFHD2 HERPUD2 IFRD2 HDDC2 IDH2 GSN IER5 IPO5 IQCK MSL2 NDUFB3 NFE2L1 ITSN1 MLST8 MAEA MFSD6 LEPROT KCP KCNN4 GTF2H2 NT5E HSPA4 LIG3 LY9 MARVELD2 LTB HMGCR PLD2 TLN2 MEST RUFY3 GPR137 MCTS1 GNAS GGCT LAPTM5 TLR5 MCTP2 HSP90AB1 KCTD17 FLOT2 TP53I13 HSD17B10 MFAP1 NDOR1 HSD17B12 NUDT6 IPO4 GPATCH8 MORC4 IL15RA IFITM3 LZTS3 HDDC3 IRF4 ENTPD1 LLGL2 IQGAP1 RASGRF2 LSP1 LIN7C IP6K1 IPO11 HJURP OXLD1 MAFF MAP3K14 GRB2 HSD17B11 HGSNAT NUSAP1 TMEM86B HMGB3 IDH3A FOCAD GEMIN5 GOSR1 JAK2 MAFK KYNU RNPC3 KMO PLAC8 JUN KDM6A NAP1L2 IFI44 ITPR3 KLHDC3 SLC9B1 IMP4 HAUS7 MAP3K8 SNTB1 GAPVD1 HK1 LGALS8 KCNH2 MRPS35 IL7R GTSE1 NUBP2 GTF2F1 MELTF IGIP NCKIPSD HLA-DRB1 MYO15B LRBA IMPACT GMPS S100B IL21R PLXNA4 GPALPP1 EXOC7 PLXDC1 RAD51B MIER3 KCNA3 HPRT1 LTB4R NBAS MLYCD N4BP1 KCTD10 KIF18A GSK3B LUC7L GTF2H3 LAGE3 IFFO1 MLXIP MAPRE3 LZTFL1 HSPA1B ISCU LGALS9B GRN ITGA4 MMGT1 LIMD1 NIP7 MAN2A1 KANSL2 IKZF1 MAN1A1 LEMD3 IMMP1L MAPKAPK5 HIC2 HMBS HSPA13 HIVEP2 NAA15 G6PD GATA3 KLHL20 JAML GPR155 LY86 MAVS HIVEP1 INVS MAP3K12 MYC MIF SCLY SLC43A3 IFIT1 KIAA0319L PRDM1 GEM M6PR HELQ PDE6A KIF24 MVD IPO9 HS2ST1 JAKMIP2 LIG1 KLHL28 ITPRIPL1 IL2RA MCU GBP6 MLLT6 OASL HIRIP3 LAMP2 ITK PPP1R3F GMFG INSL6 KIFC2 MIS18BP1 IER3 SGO2 MARCKSL1 HLA-DRA GLB1 LSM7 HNRNPM HLA-C KDM7A LYST ITPK1 IMPDH2 HGH1 RHOA GNA11 HSPA14 MAST3 ID3 IFT22 MFSD12 LPP ITGB1BP2 IKBKE IL12RB1 HNRNPA1 SLC61A1 MKRN3 HSD17B4 IRF1 ITGAE HDHD5 CPNE3 MAP3K10 GREB1L ITGA6 IRS2 JAM3 HSD11B1 KAT6B HSPA5 LAIR1 KAT2A MCM5 MOB1A IFIT3 MCFD2 PGAP3 GZMK IL5RA NDUFA10 ITGB2 KCTD9 MADCAM1 LPIN1 LGALS3BP NANS IL1RN ODF2 RHBDD3 GSAP HMGB2 LTN1 IFNGR1 GPRIN3 GNPAT LEF1 MAT2B IPO7 LBH GPRC5B MBD4 TMEM88 GINS1 FAM89B KCTD2 TRIM69 KCNAB2 NAA40 HDHD2 HEBP1 KLF4 NEDD4L HAX1 GRK2 FXR1 IKZF4 EEF1D NIPSNAP3B MAP3K2 LPCAT2 GPR160 MRPS24 HMBOX1 HSD17B8 LAMP3 LARS2 NAA30 COMMD2 LYSMD3 IFT80 GOSR2 LRRC14 CSNK2B FAM50A HIP1R KNL1 IL2RG KIAA0930 PARP14 GPD1L IL18RAP GPD2 HSPBP1 HSD17B7 FOXO4 HPCAL1 HMG20B LATS1 ICE1 MLKL CYP2R1 ICAM1 OSGIN2 GPAT3 GUSB HLA-DQA1 IFT122 IL24 HLA-DQB1 SEMA4A GABARAPL1 GMFB KDELR2 HPCAL4 LYRM9 MYH11 HPS5 ITPRIP INTS13 IFITM1 PLSCR1 G2E3 KIF3A KLHL17 KIF14 KLHL11 DNAJB14 NDUFA11 LITAF FAM53B KLRK1 HDAC7 KLHDC10 JPT2 PSMF1 KIF2A NACA MPST HRH2 GLUD1 GPR18 GBP2 RAD9B HAUS4 KATNBL1 ITCH ISG20 IL1R1 HS1BP3 LIMS1 IFT46 GTF3C6 IFI30 PLK3 LARP1 TMEM126A LFNG KCMF1 KIF3B MAN1A2 MPRIP SH3BP5 NBPF3 THBS4 DUS1L GCLM MGMT TIMCC IPMK HNRNPUL1 MC1R GPATCH4 IRF5 HSPE1 NOP53 LARP4 IRF8 FIGNL1 GNPNAT1 HADH GRINA KLHL24 GIMAP5 MYO7A HBEGF IFIT2 HCST RENBP LY96 KMT2E ISY1 FBXW2 SMAP1 MRPL19 KIFAP3 HMOX2 RAB30 IFNG KLF12 MAP7 ITIH4 SPATS2L STAT2 MOV10 IDE IFNGR2 MDM2 GGH IPCEF1 IL10 KIAA0040 IL10RA HLCS NME1 GPR137B MYB IFT172 GPR132 RHOQ KATNB1 SPON1 KAT2B MANBA HAT1 HINT1 IPO8 PALLD LRTOMT GRAMD4 FUT7 KLRG1 HLA-DPB1 IL6R MB21D2 GCNT1 KLF3 IL17RA HHEX FCGR2B GPANK1 GZMH MTPAP MED7 IL11RA GYPC KBTBD11 IZUMO4 TRAFD1 PIGZ GIGYF2 RASGRP4 LMAN1 GRHPR MLF2 HELLS STARD3 ITGAX TRIM8 SULF2 GLS GPR65 ICAM3 HSPBAP1 HCFC1R1 IRAK4 KLHL6 INTS1 HNRNPH1 GTF2H4 MGP MAP2K6 SCD5 HMGCS1 LIMA1 HSPH1 GPSM2 SLC17A3 GOLGA7 GPR108 IRF9 KPNA2 GDI1 KIF3C LARP4B FCER1A MPPE1 FLI1 ITGB1 LRP10 DDX18 LIMK2 HSH2D RSPH4A JTB KPTN HERC4 LGALS2 MAP3K11 OAZ2 GRHL1
Column: BLOODA_ADV-2025-015894-mmc3.xlsx-Gene_Sets-Unnamed_69

Genes (708): KLHL36 TOP2B MX2 HIP1 GPATCH4 HIPK2 LSM4 MXI1 PITPNA NSMCE2 HIBCH FAR2 MRPL12 HNRNPLL MORN3 IFT22 HSD17B11 LARP4 LAIR1 NAPB LAP3 MRPS18A MAP3K3 PCDH12 GNPDA1 GPATCH2 PSMA1 KRAS GPC1 LPAR6 IGIP LBR NAP1L3 IGSF6 MCOLN2 MEFV MSC IQCE LENG8 IKBIP IL1RN MTMR9 KSR1 TPMT IVD MEN1 ITGAV SPDYA OXR1 IPO11 MSI2 KCTD17 HHEX MCEE KLF7 LRIG1 KIF13B MAP3K10 KMT2A HMGN5 IRF8 LY6E KIF18A IL27RA HDHD5 INTS10 INPP1 HOXB2 JMY HSPA1L NUP214 KCTD6 LMNA KANSL3 IFI27L2 HSH2D HDHD2 ITGB1 LGALSL GLUD1 MELK GTF2H5 ITGAM INTS14 MLXIP KYNU HGSNAT MPPE1 IL4R OST4 FANCM KLHL5 FUNDC1 MPLKIP KLF11 MRPS25 KLHL6 MCM10 GALK1 RAB9B MPP1 JUND INTS6L KIF20A IFI35 MAP1LC3B MEGF8 HAGHL RAD9A KLF10 PARD6G TMOD2 MED1 HSPA1A HMGB2 STARD4 LATS1 GTF2F2 PPM1G HSPB1 GINS2 NAB1 GRAMD2B HS2ST1 HOMER2 MPC2 KBTBD7 JPT1 KIF16B SLC43A2 LRCH3 HIVEP3 HSD17B4 KIF22 MADCAM1 IL10RA LEPROTL1 NFE2L2 LIMK2 GIPC1 KPNA3 HINT3 NFE2L3 KCNA3 HADHB HSPA13 HNRNPM MRPL17 HEBP2 TLN2 KIF2A EFCAB10 GGH MTX1 KIF23 ITPR1 MAP2K6 MNAT1 TBCCD1 PARP15 KDM6B MDK KIF21B HSD17B7 TMEM8B GTF2A1 RIBC1 MAPKAPK3 GPR15 HSP90B1 MLLT1 NME1 MAK16 TMIGD2 KIAA0930 GGT1 MCM3 IFT74 PARPBP LARP7 KHDC4 INO80D FNDC3A LCLAT1 MAVS LY9 MAP3K5 MCF2L GM2A GSN JUNB SIMC1 FAF1 MVK HES6 GSTO1 NOTCH1 LAMTOR3 HIF1A GRK4 INCENP GPR68 IFIT1 IRF7 IDH3G KBTBD2 MALT1 ITGA2 KLF16 GRHPR NECTIN3 HMGXB4 GMFG MSL1 KMT2D GPR157 GLMN SELENON NRCAM GPR18 HMOX1 GSPT2 FCER1G HSPA8 TGFA MRPL24 GPR183 LGALS4 HNRNPU IFI44L EMP1 LDHA MIS18BP1 HYLS1 NDRG1 HAX1 GRK5 GIGYF1 GLE1 OTULIN HBS1L KPNA5 MTG1 S1PR1 MAN2B2 LPIN2 GPR137B IGFBP3 EYA3 NBPF8 HELLS LZTFL1 RCN2 HIVEP1 IBA57 KXD1 KDM1A ITGA10 MCRIP2 ITM2A KDELR3 GUSB IL7R GON7 KNTC1 PCMT1 NUMA1 PER1 FOXM1 RNF121 GRAMD4 PRRT3 MIF SLC29A3 GDI2 GPX3 HIRIP3 TTC39A GSTK1 GPN1 MOAP1 MRPS30 MAPKAPK2 PRKCQ INTS6 MOV10 CORO1B HSP90AB1 MATK TRMT2A MYL6 GPD2 TMCO6 IRF1 KCTD5 INTS8 ETFB IQCB1 LZIC NABP1 IQGAP2 GOLGA3 FRY KLF2 IFT140 MORF4L1 LRPAP1 IL10 MDFIC HNRNPA2B1 HLA-DRA MCFD2 IER3 TBX19 PDK4 GNA15 SEPHS2 HLTF MAP4K3 DUS4L LMTK2 SEC31B ING1 GRSF1 HLA-F ITGA4 GRAP2 GUCD1 SPNS1 HRAS HSPA9 KPNA2 ITGA5 HOPX IL22 DEPTOR LAPTM5 JAGN1 KBTBD11 HSD11B1 DRC11 HAUS3 GBP2 IL6ST HK2 PDE7B HNRNPA1 KLF9 HMGB3 HRH2 INIP SMIM5 KAT5 KLRK1 LPIN1 RAVER1 NBL1 IL2RB MZF1 OSBPL3 ILF2 MLANA IFRD1 JARID2 GPR84 LCORL KBTBD8 HCCS KLRB1 IGFBP7 KRT2 RAB7A IPO4 IARS2 HINT1 GMNN GTF2A2 LRRC59 LPP MTHFD1L KEAP1 GSDMB MAGEF1 GDPD3 KMO KAT6B HJURP MFSD6 IKZF4 PTGIR JOSD1 JMJD6 IL15RA IFNG MARVELD2 SOX30 KRTCAP2 GINS3 LRRC37B KLHL34 IPO5 PM20D1 HLA-DMB MRPL57 IL7 POLR1C MYB IMPA2 KCNQ5 MYO7A LY96 NCOA3 MEX3B ZNF354C GKAP1 GUF1 MAP2K1 GNL3 GRK2 CUBN GABPB1 IRF6 LGMN ING4 IFFO1 CYTH4 P2RY13 KIAA0753 GRB2 GOT1 MMD IRS1 HSDL2 IFNLR1 GPS1 HK1 HSF2 METRNL FLOT2 NOD2 ITGB2 LRRC61 HMGCR IRS2 MAFF NAA38 MED27 MBP HERPUD2 HMGCS1 IFITM2 IKZF1 MBD4 KRIT1 PLEKHO2 RGS16 HLA-DOB ITPRIPL2 GCNT1 HLA-DRB1 KALRN FBXO32 HPCAL1 LIMD2 IFITM3 SLC7A7 HAVCR2 FANCC NDUFA13 NAT10 METTL13 HSD17B8 MMP24 LPCAT1 IGBP1 GYG1 MRPL11 SEC61A2 SNED1 HOMER1 SYDE2 KIAA0513 LUZP1 MDGA1 NME4 IER2 KCTD12 HSP90AA1 GIN1 HCLS1 KPNB1 HPRT1 FCGRT HAUS4 LMO2 MCPH1 JUN MKKS ID3 LIMS2 FOCAD IFT81 HNRNPH2 LRP10 MAP3K4 ELK3 ITK ITGB7 INO80C GNL3L IL18R1 ITGAE MIDN IL17A RNF125 HGD NAGLU PDE6B KLRC4 IPCEF1 IL12RB1 GTF2H1 KIFC2 IL11RA GEM POU6F1 MORF4L2 IL15 ITGAL INPP5F LAMP3 ITM2C NCF1 HSPH1 TRIB1 KLHDC9 IL2RA HDAC5 OPTN GALNT3 MARCKS JADE1 KANSL2 STOML2 MCUB IRF2BP2 KIAA1958 ID2 HEXA GMDS ITPA ISY1 KIF1B HIBADH G3BP1 HYI KAT2B KLHL3 KNL1 KATNAL1 HSD17B3 HIPK1 GSE1 HSD17B12 HSD17B6 NSD3 LEMD3 MLH1 GNG5 MORC2 NAAA MRPS16 GNG2 LYN GZMA GCAT OSBPL1A GZMH IKZF3 LRP8 KCNAB2 LSM7 GIT1 LOX DNAJC28 GTPBP4 LIPA IMMP1L RTP4 HMGN2 IFNAR1 LRP12 CREB3L4 MTMR11 KIDINS220 INPP5A ITGA2B IFITM1 ST6GALNAC1 GPR171 PNMA8A ITPRIP KIAA0040 ITPR3 METTL9 IFIT3 KLF6 HMGB1 HSD17B10 RIPOR1 LBH ISG20 HOOK1 HAUS1 LFNG MAL LRRC25 IGSF8 NMT1 KCMF1 LDHB IL1R1 MPZL1 INPP5B IFIT2 GOLT1B MDM4 HPGD LCP1 IRF2 MGME1 HDDC2 HMCES INPP4B IDH2 SCLY MAP4K4 OSBPL8 LAT TSLIG3A MEGF9 MAN1C1 LCMT2 LYSMD2 LARS2 CR2 HLCS NINJ1 KCNK5 GFM1 SLC4A2 SNRPC MRPL21 JPT2 N4BP2L2 MMAB IQGAP1 IDH1 LPAR3 KLC4 INPP5K KLF13 KCNK6 PTCH1 TOP1 TMEM117 GPR155 SLC40A1 MAST4 KDM5B IL6R IREB2 MARK2 KRT73 KCTD13 GPN2 INSL6 ITGA6 GLRX KLHL25 LGALS8 MYO9A LCMT1 MDN1 NQO1 JMJD1C KIF15 JAK2 MGA GDI1 MAP3K2 HNRNPF IL1B MINPP1 LRRC58 LLGL1 MAGEH1 LARP1 KRTCAP3 PLAGL1 MTFR1L INTS13 LNPEP GRPEL1 KBTBD4 NDUFA12 NUBP1 HSPBAP1
Column: BLOODA_ADV-2025-015894-mmc3.xlsx-Gene_Sets-Unnamed_70

Genes (693): CORO6 HADHB IQSEC1 HID1 LCOR GRAMD2B PRKD2 LDHB HK2 IGIP LDLRAP1 PTPN1 GPX1 IL1RN HMGN3 ITGAE LYRM4 GKAP1 KCTD2 PDCD1 LYSMD2 HTRA2 MEOX1 MED27 PACRGL GUSB MRPS33 GOLGA5 GTSE1 ISG20 MDFIC SLC47A1 DUSP14 PRDX1 LARP1B GYPC ISOC1 MAP4K3 MAFF TMEM11 KHSRP RAI2 MAP3K5 GLRX2 MRPL48 KLHL28 PCED1B TRAPPC2L GLRX PAFAH2 SEPSECS ITGAV LRRC8A NDUFV3 HIF1A MREG KLF11 LONP1 IER5 HSPA13 KRT18 FXN KLF10 PAGR1 KIAA0040 GFER HEXA MAP1LC3A GCLM FANCD2 GEN1 HSPA9 LPAR5 LAMTOR1 MAN1C1 KLF12 IDH3G MSANTD4 MAGOH MX1 GCN1 GYS1 IFI44 KCNN4 HLA-E KTI12 PPIL2 GPR183 DBR1 ING1 MRPL52 MBNL2 GNGT2 MPP2 MEF2A NFE2L2 IL18BP PLK2 HPCAL4 KLF4 RBBP7 JRKL PCNA LIPA IRF7 GSPT1 HLA-DQA1 GMFG MIER2 KATNA1 MAP7 KIF16B INPP5D IL7R MATK LSM7 MAGED2 HMGB1 MAP7D1 HACD1 IFIT5 HNRNPDL MNDA GTF3C6 HPCAL1 KTN1 CRBN LEMD3 KLF3 ID3 MRPL2 PLLP LRRC1 MRPL38 LGALS1 IL2RB GINS1 MAP3K1 IL12RB1 FUOM NAP1L2 GTF2E1 IMMT KIAA1191 IER2 IPO4 FOSL2 RMDN3 OVGP1 HAUS4 GSN NAB2 GPD1L LSM6 KLHL20 ST6GAL1 TNFAIP8 LRCH3 LPP ZNF443 HPGDS SPIRE2 HSCB MFSD12 IRF9 MRPL47 ITGB7 MRPS24 PAK2 LMO2 KLHL6 LITAF KLF2 IL1B LLGL2 HS3ST3B1 NOP14 HSPA5 IFIT2 SCARB1 GPSM3 TRIM46 LETM2 JAK3 GNAI2 KCNRG HJURP IFRD1 KIFC1 NRIP2 JPT2 INO80D MT1E MPP7 JMJD1C FAM111A HIKESHI KRT2 JUNB HMG20B LAMP2 HSPB1 PALB2 GIMAP4 HSD17B10 HTT KCTD20 HPSE MPST NUSAP1 LDLR MOSMO GTSF1 PDE9A IFT140 LRRIQ3 KIF22 MT2A DHX58 LEF1 IDH3A NDUFAF4 MGAT4A PML MAPK8 ITGA4 NDUFA10 POU6F1 HMGB2 MRPS34 MTR GPI SLC43A3 MARVELD2 IRF3 LCMT2 GET4 GNAQ MAGOHB GRPEL1 RBMX2 HCCS LAT2 INTS2 GRN LAMP1 NT5E KLF6 MFHAS1 INTS9 MBD5 GON7 ICAM2 MAPK1IP1L IPO9 HHEX ITPK1 GGNBP2 NAPEPLD LAT RRAGD LMAN2 MED15 LFNG ITGA6 LIAS LST1 NKIRAS2 INPP5F IST1 MED13L ITFG1 GRM2 HEXB MAGEE1 GPC1 MATN1 KAT6B KSR1 LRRC8C LRCH4 NBPF10 NAT9 MXI1 NLRC3 ITFG2 METTL27 HSPA6 MCRS1 GNPDA1 SERPINH1 LRRC57 MRPL19 MMP9 LZTFL1 FXYD5 NCKIPSD KLF8 HNRNPR LRIG1 GALK2 GFI1 LAYN LIMD1 INVS KLRC3 IFIT3 KCNMB4 TDRD3 OSER1 NUDT22 TSEN54 HOPX KAT7 LIPT2 MRPL23 JOSD1 IFNGR1 GZMB NXPE3 LAIR1 LBR GM2A GSK3B IRF5 ITGB3BP MKNK1 NMI PECAM1 HP1BP3 L2HGDH KDSR NDE1 GMCL1 HS1BP3 GEMIN6 STRADA IFT46 MAD2L1BP IRF4 GGH KDM2B KDM4A ICAM3 GPR160 PROCA1 HEXIM2 IBTK HUWE1 GNS LY75 LCMT1 INTS4 HPF1 TDRD7 KLHL26 HMGN2 LSM4 KPNA6 KBTBD11 KANSL3 NOP2 IL18RAP IL12A TNFRSF11A LZTS3 TMEM220 SPDL1 IL2 INTS14 RNF2 HLTF HBEGF HIPK3 IRF8 ERRFI1 HGSNAT HSDL2 NDUFA6 KEAP1 RETREG1 IKZF5 F13A1 KCNAB2 MAP3K9 MTMR3 FLYWCH1 SNX24 MYO1E KCTD21 KCTD6 MKNK2 MAP2K3 STARD7 NSFL1C LNPEP KLRG1 NOL7 IRF2BP1 GSTM4 PBX2 IRAK4 GZMK MAPK14 TET3 IFITM3 MYBL2 RORC IL15 HPRT1 KIZ SLC10A1 KLHDC8B METTL1 LINS1 MLX PARD3 IFI35 SCML1 IRAK1BP1 ITGA5 ST7L MAL IL11RA GTF2E2 ELOVL5 NFE2L3 HOMER1 MTERF1 GRB2 HSD17B11 HSD17B12 GPRASP1 IVNS1ABP FAS HOOK2 KIF1C KIF23 HAVCR2 HSPD1 GATAD2A NEFH LARP1 PTGES2 HMGCS1 MXD1 ICA1 NRROS LPCAT1 IFIH1 LPAR6 SGTB HAX1 GTF2B KLHL24 IKBKE MPHOSPH8 METTL9 GOT1 KCNAB1 SMG6 KIF5C IAH1 STK39 GTF2A2 TMEM184C KIF20A IFI6 LGMN KBTBD8 MFSD6 IQGAP2 GTF2H1 MYO10 PELI1 IDNK LRRC20 IL13RA1 IL1RAP ICAM1 NCOA6 KDELR2 LRRC32 MRPL20 HOOK1 LRRC8D METTL15 KLHL7 KYNU DOCK2 IL10 PBX3 FANCE PRKAB1 CRYBG1 HNRNPAB MTDH HDHD2 RNF123 GZMA NCBP2 NDUFB8 LANCL2 GNA15 NABP2 LIMD2 HELZ2 MED13 MOCS3 NDFIP1 IRAK3 SLC71A2 NARF NINJ1 MON1A PMF1 NAPSA KCNA3 HIBADH LRPPRC LYST ISCA2 GINS2 ING2 L3HYPDH HECA INTS6L ISG15 HLA-DMA HYOU1 IL17RA IFNAR1 PDZD2 GNAI3 IFNG IL15RA HBG2 GSS MAPT MRPS30 FHL2 FGL2 ITGAX INPP5K MSH3 KDM1B GSAP LIG1 MKRN2 NFIL3 MBP IDE HMGN4 GPR180 TXNRD3 PDGFRB IQGAP1 TPR IL2RA KCTD3 INCENP MAP4K4 GMPPB MBLAC1 LCP1 HNRNPLL STK25 KCMF1 MCRIP1 ULK2 MARCKS IFT80 IDI1 PDXK IFRD2 KIAA2013 LZTS2 HINFP ROBO1 HIP1R KMT2E IFI44L HSPBP1 MICALL2 HIC2 IL6R KCTD12 IFITM2 IER3 GSTK1 LMNB1 LIPT1 GPR34 ILKAP OTULIN MDGA1 MBD1 GLIPR2 KIF21A NOCT IGFBP6 ID2 MPP1 MOB2 LRRC42 HLA-DOA KPTN MTURN KAT2B MDM2 NADK HSPA8 KANK3 NAA16 GRK2 INPP1 MDH2 MAP2K2 HIGD2A LTA KRT10 FNBP1 MANEA RPP25 IL6ST MAP3K7 HSD11B1 RGS16 RAD51B ITM2A HMGXB3 KANSL1L KAT6A LONRF3 MCM7 ILF3 IKBKB KRI1 SSR2 LASP1 KDM7A IL10RA MSMO1 OGN KLHL25 MLLT11 NDUFB5 SF3B2 IRF2BPL ITK GPCPD1 HMMR IPCEF1 HMOX2 ING4 IMPA2 IGF1R KLF13 SLC8B1 ITGA10 IMMP2L HERPUD1 KIF2C NME4 SAMD9L HNRNPA0 HYAL2 LAMTOR4 KLRB1 GEM HLA-DMB HAT1 G6PD MMGT1 IP6K1 MPHOSPH10 HPS1 IPO7 HNRNPK GRK6 IWS1 LAPTM4B IDH2 EZH2 JTB MCOLN2 CUTA MCM9 EFNB1 JARID2 KAT8 ITPR3 LTB4R
Column: BLOODA_ADV-2025-015894-mmc3.xlsx-Gene_Sets-Unnamed_71

Genes (710): SLC22A23 HEXA KLF10 MKNK2 LARP4 IGSF6 SLC60A1 MORC3 IFT122 GNA11 MFNG ISOC1 GPC3 MRPL54 NAP1L4 IL1R1 KMT2C HSPB1 LAT2 KLHDC3 HERC1 KDM3A ISG20 HIRIP3 MLH1 KCNN4 HMGCR KIR3DL2 NDFIP1 HSPA4 PDGFB PDRG1 HDAC3 LIPC TPMT MAU2 UBE2E1 MPZL1 MACROD1 HYLS1 NAA60 TNFRSF8 IFI35 KIF20A TSNAXIP1 MRPL20 HBEGF TGFBR3 NFKBID LIPA SLC14A1 DIDO1 GGT1 HNRNPR LYN GPD1L LAS1L GRB10 IGF1R IRF7 KAT6B HOMER1 HOMER2 IFI30 HLA-DOB MCM7 MEF2C GSTO1 MLLT1 KLRF1 LRIG2 INTS14 LDHA MAN2B1 NECTIN2 HS1BP3 IRF2 GPM6B IL15RA MLLT3 LY86 MAP3K4 NUP107 LIMS1 NUFIP2 ZNF621 MAP3K6 IFNG IL7R GSTP1 RORC METTL5 METTL15 MYL12B SCRN1 PDK4 IER3 ITPR1 KLHL7 IL15 DNAH17 NCAM1 ITFG2 PI4K2B STAT2 METTL8 NXF1 GOLM1 L2HGDH HACL2 OXA1L IPMK IL2RB GZMA HAGHL HCFC1 OAS1 KANSL2 HIVEP2 SIRT5 RPAP3 GNPDA1 ID3 HDAC9 KLF3 ITPA KBTBD2 MDM2 HDAC1 NFKBIB MRPL12 MSI2 NPRL2 ITGB2 GLMP KIF2C MORF4L1 HSD17B10 HPCAL1 GPX1 IFRD1 GMNN EPB41L2 JUND IFT57 ISCA2 LSM6 MAP2K6 IFFO1 HEATR6 MAGEH1 LYRM1 NUBPL HIPK2 INSIG1 GINS3 PXK MAPKAPK3 IDI1 IGFBP6 MUC1 HLA-DOA MAP3K2 HYI KLHDC2 HPS5 NACC2 ID1 FHL2 HMG20B LRRC20 MMS22L MBOAT1 MNT FAAP100 LCP1 LCOR KLHDC10 KIFC2 KIFAP3 JPT2 LONP2 NLRC5 MID1IP1 VCAM1 IDE GCSH IK HBP1 MALT1 RCAN2 OSCP1 IER5 SOX13 RMP64 NLGN3 TTBK2 FADS1 NCKAP1L HLA-DMA GTF3C2 MARS2 IRS2 INTS6L IFITM3 LFNG MYO1D MAPK7 LBH KMT2A IFT172 LIM2 SCMH1 GRAMD2B KCTD10 MMEL1 KLHL15 MCTP2 PLS1 LAPTM5 GSTA4 LCK HK2 MRPL2 RAB11FIP3 LITAF INTS9 ITGA1 KLHL22 PSMA7 IPO7 MTFR1 KYAT1 RBP7 KCTD13 PECAM1 IARS2 PRRC2A MRPL15 IVD TMEM70 HAUS3 JKAMP NPRL3 IL4R LDHB LPAR6 IFIH1 KLRK1 ID2 HSPD1 IFT27 LSP1 LACC1 MXRA7 KLRC1 ST8SIA1 NEURL1 KDM4C KANSL1L NCALD HCFC2 LSM7 LTB HHEX IRF6 LRP1 GNA13 POLR1B IKZF2 PCM1 TMEM176A VAV2 GOT2 MTHFSD MGAT4A HSD17B8 MKRN1 KDM6B GBE1 KDM5B FRG1 IPO5 MPP2 HIPK3 TRIM21 HNRNPDL ITGAL KIAA0930 GSAP LRRC58 HSD17B1 HINT3 GNGT2 ITK KLF13 IRF3 PSIP1 MMP9 SEC31A IL18R1 SRGN JAK3 MT2A KLHL20 MRPS18A MIB1 KDF1 KIF23 NDUFAF5 IRF8 GK LAG3 HACD3 KCTD20 INO80 JHY MUS81 RPS16 IRF1 IL6ST LIG3 KBTBD3 MYD88 MEA1 HLA-A LRRC8D KDM4A GLRX SMUG1 HNRNPAB NFKBIZ GUCD1 STARD4 KLF7 NLRP1 KIF11 GPAM MEF2D IGFBP7 ITM2A ITGA6 GNL2 LRPPRC KCNQ1 HADHB MCM8 NELFE FOXB1 LAPTM4A INAFM1 LMO7 IRF5 TTC22 HNRNPA3 S100A11 MPP7 MAP3K7 MGST1 MTSS1 IFT88 NBEA SLC20A1 MAPK14 MATN2 NUS1 MCM3 JMY GRPEL1 LNPEP MOSMO KIT HCCS LGALS1 NAT1 HLA-DRB1 SLC9A8 KAT7 IFI27 KCTD11 IMMP2L LAYN HP1BP3 ITGA4 KCNAB2 IFITM1 MCFD2 INVS MTCH1 HSF5 GPCPD1 PDCD1 HACD4 RBM10 EIF2AK2 PDZK1 IDH2 IL10RB KLHL36 KIAA1586 GRN LINS1 KCNAB1 GTPBP2 KLF4 LENG8 KCNA3 MAFG GALNS IL12RB1 MTERF4 PLPP1 IFI44L GKAP1 KCTD2 GUSB IGFBP3 ODF2L HIP1R MSS51 HBS1L MAP3K12 PES1 LRPAP1 MRPS35 PRKCE KCTD5 FOXP1 STRN3 LY9 HACD1 MED8 KIAA0513 HSD11B1 JCHAIN HPF1 SLC9A9 KLRB1 MYB HSPA8 MFHAS1 KHK IDH3A MARCKS PDCD2L MTAP GYPC KLF12 KLHL6 LBHD1 MAK16 MFSD6 IFIT3 NAMPT IGBP1 HNRNPA2B1 LTN1 MRPL24 KIF5B TNFSF9 IKZF5 LMO4 HSPBAP1 GINS1 GGH GLE1 MBNL1 IKBKE OASL GPR137B JUNB MYLIP KIF22 HS2ST1 MRPL3 PRAF2 ING5 NCK1 N4BP1 LYL1 IRAK1BP1 LMO2 RPL39 MDC1 LTK THBD HADH IPCEF1 DOHH KDM7A CSNK2B KRT10 NSA2 LLGL1 HLA-DQA1 KIF1B ITPRIP IL18BP ITGB1 NAA15 FBXL8 GSTK1 NTRK2 HOPX ITGB3BP IFI44 FNTA IREB2 MYBL1 JADE2 IGFBP4 JUN HMGB2 NCR1 MRPL32 IGF2R HUS1 KRT73 NBL1 OSM IRF4 INPP4A IFIT5 MAIP1 HMOX1 MAP3K8 MAST4 HMGB3 MBD1 IGFLR1 IPO4 MAP4K2 CXCL2 PHLDB3 LCP2 ICOS KLHL23 IKBKG STK36 SGSM2 HMOX2 IQGAP2 MKNK1 IKBKB MMP24 ITFG1 STX10 MAMLD1 KLF2 LEF1 KLHDC1 HMBS GRINA KDM1A TRABD MAPK6 ME2 MDFIC HSBP1 MRPL42 INTS11 KBTBD4 GSN IQCB1 INSR IQGAP1 JARID2 GPI ITPKB HTATIP2 LMNA IPO9 METAP2 PATJ GRAMD4 IFT52 RCC1 MED17 KIF20B METTL1 MSL2 HPRT1 GRAMD1A JTB ETFB KLC4 GLRX3 IFNGR1 MED25 HPSE NUP58 MED30 GRHPR INPP1 NACC1 KLHL25 LMF2 IL11RA RGL4 INPP5A PTBP1 NR1H3 ITGA3 HAUS4 LETM1 GPR65 SLC16A4 FAR2 ECI2 ITGB7 HSD17B12 FKBP2 HELLS THBS3 COX16 LPIN2 MAFB MX2 MORN3 LRRC8A MFSD12 LDLRAD4 GTF3C5 L3MBTL3 FOXO1 MMP25 GABPB1 KMT5A METTL18 GOLPH3 HOMER3 MAPRE2 LTA HDHD2 PACSIN2 HVCN1 HERPUD1 LILRA6 HSD17B7 LYST MAPK8IP3 HMG20A LAGE3 PPM1G NIPSNAP3B ISCU GFM2 IDH3G KLF11 HSH2D MAN1A1 ITGAE KIF4A IL18RAP INSL6 LSG1 LARS2 KXD1 RTP4 KIAA0825 MBIP GZMK GPR34 PLXDC1 LPCAT1 KLHL21 LGALS2 IER2 ITGA2 LPIN1 KIF2A PERP GSPT2 HLA-E LIME1 MICAL1 KLHL9 HSPA9 IVNS1ABP HAUS5 LEPROTL1 FAM193B LYRM4 KYNU CRYBG1 PDE9A MYL6 GTF2E2 IFIT1 MOB3C KLHL18 LRRC42 HPS1 IL13RA1 ME1 LGALS8 NECAP1 IL2RA MAL SLC8B1 KATNA1 IL22 NAA38 IL27RA MEGF6 MOAP1 PAQR8 KRT2 MAPKAPK2 HINT1
Column: BLOODA_ADV-2025-015894-mmc3.xlsx-Gene_Sets-Unnamed_72

Genes (692): NFYB NR1H3 RHEB JAK1 IMPA1 INTS4 PTPN18 MTBP IGFBP6 KDM2A PNPLA2 KPNA5 HSPA14 PDIA4 MGST3 INSR HSD11B1 MAP2K6 LYPLA2 LIMD2 IPO5 HOMER2 MINDY3 LETMD1 IDNK HEMK1 MYCBP2 NAV1 NEDD4L MAP1S LAMTOR1 SEMA4A STK31 EPHA4 HLA-DQA1 KLF11 METTL17 KIN PRDM2 LDHA MS4A1 KRT73 KIFC3 IFIH1 MAP3K4 MTHFD1 PARP14 LCORL JUND MOSPD2 HES1 LGALS3BP MBD4 DAD1 MND1 MTERF4 GRAPL JPT1 GSTZ1 MFGE8 KAT7 LRFN4 LYRM9 LYL1 JOSD1 MCF2L2 LEPROTL1 HPS1 GALNT3 IMP4 MYO7A ORC2 GZMB LRRC8D GPC3 HELLS NUP188 MORN4 KIAA1586 HSH2D LYN GCN1 IL10RA GZMA IL15 LAGE3 NKIRAS1 GSTO2 LAMP3 LAT KCNN4 HNRNPH1 KCTD17 MRPL32 INTS2 KANK3 SLC67A1 IQGAP1 MX2 JKAMP P2RY14 MAN2B2 MOV10 RERE MRPS2 IKZF5 LYSMD1 LEMD2 GRWD1 RMP64 GPKOW MMACHC IDE IQCB1 IVD MATN2 KDELR2 JUNB METTL13 LETM2 KBTBD11 HNRNPU PELI1 MORN2 KLHL7 HMGB3 LAG3 LIPT1 MAPK14 OIP5 HMGN2 PEX5L LPAR6 KNTC1 NDUFS6 LOX HLA-DPA1 HEATR3 MTFR1L KLF7 MTMR3 KTN1 GLOD4 MAL GPATCH8 RPS6KA5 MCRIP2 GK MPV17 HPRT1 FBXW7 S1PR1 INTS9 KIDINS220 IFITM1 FXYD5 MROH1 LSS IDI1 HLA-DRB1 PFKM MAP4K4 LAPTM4A HLA-G KAT2A MFNG KMT2C JAK2 MRPS25 LPCAT3 DNAJA4 LACC1 HEMGN IRGQ HK1 IL2RG LHPP KDM1A ITPKC RIMS3 LILRB2 HEG1 IFT27 SAXO6 LDLR N4BP2L2 CTSC IRS1 LILRA1 ITPA KIF4A GMNN LMNB2 KEAP1 LANCL2 SUCLG2 KCNK6 ICOS KLF2 MCOLN2 INAFM1 KIF18A EEF1D GSTA4 INO80B KCTD11 NAALAD2 KPNA4 LRP8 KCTD6 MED31 POLD1 KLRC1 SLC23A2 MAP2K3 NOL12 IFNGR1 HSD17B4 IL12RB1 MAPK1 HMGB2 IRF4 MYOM2 MR1 LRRC14 KHK HAUS8 KRT1 ZNF776 LMAN2 IAH1 TAF1C KIF13B METAP1 IL4R METTL2B PGF NHLRC3 UBASH3A LRSAM1 MAPK3 IP6K1 LDAH MNT HYOU1 HNRNPA0 SMIM14 GSTP1 MRPS6 MGST2 IREB2 MDN1 MYBL2 LSM3 MS4A6A PER3 PDK1 LDOC1 OXSM IMMP2L MGLL MYB IKZF1 PABPC4 TRAK1 NLRX1 MAGEH1 MSANTD3 NINJ1 METTL26 NIPAL1 HERPUD1 HHEX ITPK1 NEK6 LSM4 MPI MX1 KIAA0930 MSL1 HDAC5 IL13RA1 IL23A KLRG1 HK2 ID3 LPGAT1 GPR157 LPIN1 RUNX3 ID2 MTFR1 ITGA2B MED13L GNB4 MORC4 THEM4 NOL6 IP6K2 KIAA2013 KRAS IL7R LCP2 KLHL6 GPC1 LAMP2 MLC1 IQSEC1 GSR UBE2Z METTL25 ITGAE PARP9 NFIC MCAM NBEA JHY ITGAM RALA HYLS1 ISG20 MECR MRPL37 EIF2AK3 MAFK TTF1 HLA-DMB HPDL KCNAB2 RAB31 KLHL24 HMCES ICA1 NFKB1 STRN MECP2 IFNG KLF10 HYPK MARCKSL1 MAP3K11 MRPL38 HS2ST1 MANBA ITGA7 POPDC2 GYG1 IFITM2 HNRNPK NAT10 COX4I1 IMPACT MFN1 HIVEP3 SRPRA LENG8 KDM5C GPR183 IDH3A KLHL18 KIFC2 SEMA3B HNRNPM MEGF6 NCR1 RPP21 KIAA0232 LIMK2 IPO11 OMG LGALS1 SMAD1 SLC67A2 OAS1 INIP PBDC1 MCMBP PARP3 GABARAPL1 IL12A LONP1 NUP160 INPPL1 KMT5B HIVEP1 HLA-DOA LRRC42 GPANK1 GFM1 KDM2B IFT81 F2R MCUR1 HDAC11 DUS1L TUBD1 PFKFB3 KNL1 FAM111B HDLBP LILRB1 HCST NRIP1 LST1 PHLDA1 KLF3 IGF2R ITPR1 PSMB8 IL1B LCLAT1 HLTF GLA VSIR GSK3B KDM6B MRPS10 ITGB1BP2 MRPS7 STK16 ITM2B STT3B LRIG2 KLF4 MCM2 HSPE1 IST1 MBTPS1 TMCC2 MTFR2 MED21 MRPL17 PIK3R3 ITPKB HINT3 NDUFB5 ITPRIP HAL IFIT2 IL1RN SOX8 KDM3A IFIT3 PANK4 KLHL21 KIF23 JMJD8 DIMT1 HRAS MEMO1 IFI27 NCKIPSD JUN PACS1 GGH GSTM3 MLLT11 GPSM2 NDUFA6 KLRD1 MSL3 HNRNPUL1 GNB5 KDSR JTB HEXA LARP1 KBTBD2 INPP5B LDB1 IDH2 GMDS RASSF6 KDM7A KLHDC9 GRAMD2B ITGA6 KRTCAP3 MLANA MKRN3 IGFBP4 FYB1 GMPS RNF144B PAFAH2 HPCAL1 MGAT5 LDLRAP1 MED6 HNRNPH2 IBTK TREX2 IWS1 NME1 MTURN KLHL9 HLA-A HDDC2 CSNK1G3 TTC4 IMMT IFRD2 IFT80 NCOA1 NCF4 IER2 KLF13 IKBIP TRIM69 LRP1 MED20 LATS1 NGRN MPG MELTF RHBDD3 LBH HIPK3 MLYCD NDRG1 HTATSF1 HSPD1 MBNL1 FAS LAP3 NELFCD KLHL15 GSTO1 HABP4 HSPA13 GPR146 HMGXB4 MAP4K1 RPS6KL1 TIMM17A NUP210 MMGT1 STX17 JRK JARID2 ING2 KLF6 MRPL41 HERPUD2 NTRK2 KLC4 IRF2BP2 LRP6 LRRC28 MIB1 TTC3 MAGI3 NET1 SLC13A4 SOX6 IRF7 WDR81 LPXN KLF16 MCUB KANK1 IGBP1 SH2D3C IKZF2 MTRF1 KCTD10 HSD17B7 KMO IL21R MAPRE2 FBXO11 MPP2 JADE1 IRF8 REXO4 HAUS3 HSPA4 LSR KLHL12 NEK7 NKX2-5 GLO1 NAPB NR4A1 IL6R IFNLR1 IL7 PPM1F POMP NMT2 KGD4 HPS3 MRPL50 MXD3 HMGA1 MADCAM1 HECTD3 PLB1 LY6E NDUFS3 SLC25A42 LBHD1 LMBR1 MADD KIF22 NDUFA12 IDH3G MAP3K10 ICE2 ITK MZF1 RASSF7 TMEM97 ST6GALNAC4 NUP210L MOAP1 LANCL1 HMGN3 IL18BP HNRNPA2B1 PLEKHN1 ITGAL MPZL2 LITAF GZMM FRAT2 HSPA1A IL1RAP IRAK2 LIPC IL1R1 MAP2K1 ITGAV KCTD3 GCLM GPAT3 LIME1 IRF5 MBTD1 ST8SIA6 G3BP1 KRTCAP2 LIMD1 SPINT2 SLC52A2 KLHDC2 IRF9 NFATC3 LRP12 PJA2 GRSF1 LRRC61 HTATIP2 ICE1 HS1BP3 LAMP1 ITM2A MLLT1 GOLM1 ISG15 HLA-DRA LPCAT1 SLC9A8 LRCH3 MCFD2 HCK GPSM3 IFITM3 GTF2F2 MSI2 HDAC3 MTR GNPAT LY86 ITGA4 NAA60 LMO2 TNFSF4 ICAM2 MBP FRG1 LIMS1 NCALD IRF2 MTMR14 RPTOR SIDT1 JAML MTHFR GLB1 HDDC3 LRRC40
Column: BLOODA_ADV-2025-015894-mmc3.xlsx-Gene_Sets-Unnamed_73

Genes (707): IFT27 ICAM1 ITPRIP ITM2B GTF3C1 KLHL2 MRPS2 MATK INSIG2 LAPTM5 KDM8 ITGAE IRAK2 KRIT1 SRSF12 LGALS4 MMEL1 RPS14 KIAA0753 IQCC IMPDH1 MAP7D3 LRRC1 KBTBD7 HSPH1 IRF4 OGG1 NPIPA1 HSP90AB1 IDH3A MED13 TUBB4A MEF2A MTO1 JUN QTMAN IL1B ICMT HMG20B LAGE3 HIRIP3 KDELR2 QKI SNED1 ITGAX KIF13B IDS KMT2E RNF216 ITGA10 LEF1 KDM3A GINS4 KMO HSH2D PCGF6 MED14 KPNA2 NKTR NAT14 LNX2 GZMB LRR1 IPO4 KIN NMUR1 LCP2 NOTCH1 KDM1A PIWIL4 LCK MKNK1 KYNU ISG20 FBXO48 SMAD5 IDNK KIF1C ID2 MANBA LCMT1 PLEKHH2 LMAN1 HSCB MRM3 MBTPS1 DOHH IL13RA1 HADHB MIA3 HDHD5 MIS18BP1 IQGAP2 NISCH KDSR LRRC8C KIAA0930 NRIP3 KLRD1 LMNB1 INPP5F NRP2 NQO2 LNX1 LIME1 HINT1 MARS2 NINL HMGN4 JAK2 GOLT1B GPR18 SYNGR3 IDH1 GTF2H4 NAA38 KDELR3 MAK16 DUSP14 HMGN3 HSBP1 NUDT22 N4BP2L1 MPEG1 NCAM1 TRAT1 TECPR2 KIF16B PLA2G15 GRN MFGE8 IARS2 IGF1R MCM5 KIF2A SLC67A2 NME1 HBEGF LY6E LGALS3 LRRC58 RBBP7 LYPLA1 ISOC1 KTI12 LMBR1L MAPRE3 IQSEC1 POLR2I LSR MAPK3 METTL18 FXN MOV10 HYPK PBK LTA GLRX3 LZIC GLRX LARS2 KLHDC3 NOB1 KLHL9 MRPS18B ID3 GCAT LYSMD2 LDHA KDM3B MRPL45 KLHL12 KIFC1 KTN1 GDE1 ITGA6 MED24 NCKAP1 JUNB PHC1 KIF3C OSTC NAP1L3 HPS1 LRFN4 NOS3 PIGT MEX3B HMGN5 MAP3K7 HDDC2 KIF1B MPST KMT5A LTA4H GPAT3 LAMTOR4 NCOA4 KIF5B HTATIP2 LTBP3 IFT74 GPR155 MAP1S KDM1B UST IFIH1 IREB2 HPCAL1 MZT2A GZF1 KIFC2 N4BP2 KMT2A IRF7 MADCAM1 LANCL2 LDLRAP1 MRPL35 HMBS NDUFB2 HMGCL LAMA2 LDLR LARP7 LCOR HS2ST1 ZNF165 TMLHE LRP12 ITGAM LINS1 KDM5A MST1 INPP5E GZMK TRIM36 MSMO1 HLA-DQA1 TBC1D32 MIB1 IPO5 MPP1 KIF14 KCNN4 DLG5 LRRC8D MIB2 KMT5B RIPK4 ITM2C HMGCR HLA-DRA IL27RA ING5 MYD88 MTFR1L HLA-A HIVEP3 LAPTM4B MIPEP LITAF KIR2DL1 SP100 NPDC1 FXYD7 ITGA2 IFITM3 NR4A2 PALLD MORN4 GZMH PDCD2L MALSU1 SNTB1 MRPS26 SUMO4 MOB3A NFIL3 LMO7 KLHDC2 MINDY2 G6PD PPIP5K2 GLRX2 OLR1 MYH10 GRHPR GTF2H1 ICAM2 HSD17B6 FBXL20 CYBA ITPRIPL1 IFRD2 ME1 KYAT1 PYHIN1 KCTD6 METTL27 LAP3 MAP3K4 MED30 RSPH4A PPAN ILF2 KBTBD11 NBN RGMB ING2 JAK1 KATNAL1 MXI1 GYG1 KIF9 KCNAB2 GPX4 HNRNPA0 MC1R KPNB1 MCEMP1 KDM5C HPF1 LRRC40 RPUSD1 PAXX MVD SYCP2 MGRN1 NCBP1 MED22 HEMGN NCOR1 HJURP KLF12 UPP1 PCGF1 TUBD1 LSM2 IRAK1BP1 TTYH3 PHF20L1 KIAA1958 HDHD2 HLA-DRB1 MYL5 LDLRAD4 PDLIM7 IFI27L2 LRRC2 HSPA8 IFNGR1 ING1 MRNIP ENPP3 MRTO4 HPSE HOPX MSRA NEU3 IFI35 PHF21A HAGHL IRGM TIMM23B ITPKB TBC1D4 KEAP1 MKKS MTOR NOL4L STAT3 HOMER3 HSD17B11 MAEA MT1E METAP1 GPN3 PKP2 ITPR1 GMPPB KIDINS220 IVD IL2RB MT2A NOL6 GTF2E2 IKZF2 MRPL16 MYO1D INTS2 JUND MNT KLHL3 MRPS22 LMTK2 MSL3 HLA-DMA JMJD1C HLA-DOA KDM5B MRPS7 MYCBPAP RFC1 IL2RG GAB3 LEO1 MYC INIP HSF5 PCYT2 MX2 LIG1 CST3 RAB38 MTMR11 IRF8 MOB1B MED29 LATS1 IL7R HIP1 N4BP1 IL10 JPT2 IL12RB1 TRAPPC3 LSP1 LRRC8A NEK2 KLRK1 KCTD12 KIF22 STAT4 MCOLN2 GNPTG NOTCH4 IMPA2 PRKCA LMO4 ITGB1 IKZF3 LRRC59 MPHOSPH9 MAGOH IGFBP4 KIF5C SMAP2 LGALS9B LILRB1 JMJD6 IPO11 IFT140 IRF1 IFT122 SALL2 IPPK PNPLA4 PER1 INTS8 KIF11 HDGF MSANTD3 RCL1 RETREG3 MORF4L2 CRYZ GUK1 SLFNL1 LAG3 PBDC1 KIT P2RY14 IL17A MSL2 KIFAP3 HERC4 IRGQ LBH INPPL1 MINK1 MTERF4 KGD4 LRWD1 LPCAT3 PBX2 IFITM1 GZMA HNRNPLL INTS12 DDAH2 MRPL23 MTERF3 MCM3 LRP6 NOL12 MAFK MAPK1 SGPP2 KLF10 NAPB GPI KHSRP KLF7 SLC25A3 LGALS2 OAS3 GTF2B ITIH4 L3MBTL3 IBTK IGF2R HLA-DPA1 NECTIN1 PCYT1A MEF2C IL11RA HSD17B8 KNOP1 SLC6A16 MED12 IDI1 LTBP2 SERBP1 HLA-E MTHFD2 NAA16 KLHL29 LIMD2 JPT1 NEURL4 IMMT TTC4 KRT73 MIF4GD KMT2D IAH1 NXT1 ERH SCART1 OPLAH RNF103 ITPRIPL2 NF2 LAT2 MFHAS1 FURIN MRPL55 MTMR6 IMP4 ITGB7 LAMA5 IKBKE MRPL19 MAP3K1 IL2RA KSR1 HDAC5 INPP5B TAX1BP1 LOX SOX8 S100A8 MAF LIMK2 IL10RA LOXL2 GRAMD2B LSM14A KCNH3 GNPDA1 MAPRE2 NDFIP2 LEPROTL1 GOLGA7 NDRG3 GRSF1 KLF4 MOAP1 GRK3 IGFBP7 NOL7 HEXA NIPAL1 ITGA4 METTL2B MTR ITGA5 MRPL36 METTL8 IFIT2 KCNAB1 MR1 NUDT11 MCUR1 IL15RA IRAK1 PCYOX1 KDM6A NDRG2 GOLPH3 GLI1 PDP1 IFIT1 LSM7 IRF9 GMDS PSMD14 SLC71A1 KANSL1 LRRK1 MRPL12 LRRC45 IL6R LDAH LGALS9 SYCP3 NDUFV3 LUC7L3 LMNA IGSF8 MANF FAM89B KLHL36 HSPB1 LONP2 MATN1 NSUN3 LLGL2 HMGB3 HCFC1R1 KIF21B HERPUD1 LRPAP1 KHDRBS1 PLAUR UBE2C JADE2 GPR137B HNRNPA3 LOXL3 MCM6 LY86 IFITM2 LGALS1 MTMR14 HIGD2A MOSPD2 MDM2 HSPA1A IL18R1 LXN IMMP1L TLR5 HELB HMCES HSPA4 HNRNPAB ITGA3 NCOA3 HPS3 LMO2 LONRF1 KLHDC10 MAGED2 IFT88 STK25 EEF1E1 LAT KPNA4 PACSIN2 SCAI KIF18A HACL2 GPRASP1 TWNK MPLKIP LFNG MRPS21 GTF2H5 HSD17B10 HELZ FBRSL1 MEST GPRASP2 LTB4R SKI MBNL1 LGALSL POLD3 HAX1 MAN2B1 GABARAPL2 SLC75A1 NEXN IFI27 WNT11 HSPD1 HMOX2 PPP3CA KRTCAP3 LACTB LSM14B MCRIP2 METTL13 HSPA1B KRT10
Column: BLOODA_ADV-2025-015894-mmc3.xlsx-Gene_Sets-Unnamed_74

Paper: PMC12305223 (part 11 of 27)
